Paper: PMC9843313
Source: Rummagene, which extracts columns of genes from supplementary tables. Genes are given as human symbols even where the study used another organism, and not in the table's order.

Column: atm-10-24-1343.nxml--Key_targets
Caption: to bind spontaneously (21). Through docking simulations, 25 pairs of docking results were yielded (**Table 3**)  Molecular docking results of 5 key genes with their corresponding compounds in Rhubarb-CoptisPIK3CASTAT3TP53CTNNB1PIK3R1
Genes (5): PIK3CA, TP53, STAT3, CTNNB1, PIK3R1
